Paper: PMC11986209
Source: Rummagene, which extracts columns of genes from supplementary tables. Genes are given as human symbols even where the study used another organism, and not in the table's order.

Column: mmc1.docx-3-No
Genes (6): C2 C3 C4A C5 C6 C7
